Paper: PMC12368035
Source: Rummagene, which extracts columns of genes from supplementary tables. Genes are given as human symbols even where the study used another organism, and not in the table's order.

Column: 41467_2025_62735_MOESM4_ESM.xlsx-Figure_2b-Unnamed_0
Genes (8): ATP2A3, ATP2B2, ATP2A2, SLC8A2, ATP2B4, ATP2B3, SLC8A1, ATP2B1
